Paper: PMC11512683 (part 2 of 2)
Source: Rummagene, which extracts columns of genes from supplementary tables. Genes are given as human symbols even where the study used another organism, and not in the table's order.

Column: mmc6.xlsx-Sheet1-Unnamed_140
Genes (17): CSRNP1 RXFP1 SORBS3 TM4SF1 PBX1 EREG HLA-DRA ARID5B FABP4 TRO FYB1 CMTM6 SOX4 NR4A1 APLP2 PPFIBP2 SNRPD1

Column: mmc6.xlsx-Sheet1-Unnamed_141
Genes (17): MYO1E OCIAD2 SPON2 LOC102724594 COLGALT2 MED13L PRPS2 MXI1 LTBP1 NFAM1 RAB34 NAAA OAT SLC2A3 GPRASP1 DDX17 ENGASE

Column: mmc6.xlsx-Sheet1-Unnamed_142
Genes (17): EML6 ME1 VMP1 HJURP GUCY1B1 DENND3 UPP1 NHEJ1 TTF1 ZNF608 THSD7A PIM3 GMPR LRRK2 GPR183 VMA21 FBLN2

Column: mmc6.xlsx-Sheet1-Unnamed_143
Genes (16): FOS FKBP1A MMP28 MEGF6 ZNF467 UPP1 HSPD1 MACF1 H2AC19 LARS1 TXNDC11 NKG7 ATAD5 AHRR RPL28 LAPTM4B

Column: mmc6.xlsx-Sheet1-Unnamed_144
Genes (16): TYROBP HLF TGFBRAP1 DNMT3B SEMA3C TRAF5 STAB1 OGFRL1 ACP3 ADAMTS1 GSTO1 GPC5 NOP53 EREG RBM4B HLA-DPB1

Column: mmc6.xlsx-Sheet1-Unnamed_145
Genes (17): CD55 MSR1 RNF144B TUBB1 TMEM176A ACOT2 DERL3 RIMKLB MDFIC ITGB2 LRP6 PRAM1 AMOTL2 POLE3 IGFBP7 FAM111B ZHX2

Column: mmc6.xlsx-Sheet1-Unnamed_146
Genes (16): CD72 CIMAP1B CA2 HLTF MEF2C RAMP1 LAT2 EAF1 NABP1 CASP3 BMPR2 PSMA6 ATP2B1 GABARAPL1 IGFBP7 DTL

Column: mmc6.xlsx-Sheet1-Unnamed_147
Genes (16): FSCN1 CLEC4A HOPX ZCCHC7 ELN EBNA1BP2 CENPU IL33R PRKAR1A TC2N B3GNT5 NDEL1 TIMM21 DNMT3B NECAP1 RPL39

Column: mmc6.xlsx-Sheet1-Unnamed_148
Genes (17): SKA2 SERTAD3 IFNGR2 SEPTIN5 TCEAL4 AIFM2 PIK3AP1 MCF2L PHGDH SIGLEC9 ADCY4 NFKBIA PDE1A KLF10 LMO4 MARCHF1 LPXN

Column: mmc6.xlsx-Sheet1-Unnamed_149
Genes (15): FAM120A MTF2 G0S2 IFITM2 TMEM106B LILRA4 ARHGAP24 HLA-B RTL5 ZFAND5 CHRDL1 PLAU CYBB RAB24 E2F6

Column: mmc6.xlsx-Sheet1-Unnamed_150
Genes (16): SMPDL3A LDLRAD3 TSPAN16 LTBP3 H2BC21 PAWR EFNA1 TCF4 SLCO5A1 PLXDC2 GSTO2 MCM4 ITGB8 AKAP12 TIMM8A DAZAP2

Column: mmc6.xlsx-Sheet1-Unnamed_151
Genes (15): CAVIN2 TRAPPC5 GRN MAP3K7CL MSH6 RPS8 CENPU HOPX GPX7 AKAP17A PLCB4 RAP1B ZZEF1 ACSL3 KLHL2

Column: mmc6.xlsx-Sheet1-Unnamed_152
Genes (16): KLHL3 ACTG1 HSPA6 CAPN11 TLR10 PTGIR PGGHG COCH MEIS1 HADH APOBR ARPIN TOP1MT HECA CTSH RAB13

Column: mmc6.xlsx-Sheet1-Unnamed_153
Genes (16): UBAP1 TSPAN6 CMTM8 VAMP8 CD9 MED12L EGR1 TROAP ATIC CHD7 GAA LIME1 RNF10 SELP BTG1 DNMT3B

Column: mmc6.xlsx-Sheet1-Unnamed_154
Genes (17): CCDC88A PEAR1 CRACD UNG TRAPPC2B GLT1D1 ARHGEF40 PPARD LGALS1 CEBPD IPCEF1 AFAP1L2 GCSAML S100A11 RANBP2 KIAA0930 ACTG1

Column: mmc6.xlsx-Sheet1-Unnamed_155
Genes (16): RHOG FABP5 NDUFV2 OLIG1 MCM7 RBMS1 AVP GLUL PTAFR NGRN CRISPLD2 HLA-DQB1 SAMHD1 BIRC2 LY86 MCM5

Column: mmc6.xlsx-Sheet1-Unnamed_156
Genes (16): QPCT FARSB FOSB SCARB1 COL9A3 LDHD SOX4 ID2 RAB21 EFCC1 SLC43A2 RAPGEF2 NDUFAB1 NT5DC2 ATP11A RNF130

Column: mmc6.xlsx-Sheet1-Unnamed_157
Genes (15): CAVIN2 CXCL10 GBE1 GSTM5 METTL9 BEX1 BUB3 BCL3 TYMS CLEC9A IGSF6 BTG1 CD320 HS3ST3B1 OAZ2

Column: mmc6.xlsx-Sheet1-Unnamed_158
Genes (16): RASA3 ATP2B1 PTGS1 ABHD10 FOS EPHX2 LY86 GP9 RABGGTB LRRC70 PTPN14 NKD2 FLOT1 NFKB2 ITGA2B TUBG2

Column: mmc6.xlsx-Sheet1-Unnamed_159
Genes (16): PRDX3 TMEM106C WWTR1 TLCD5 UBC GADD45G JPT1 SEMA4A IL17RE CSF1R KPNA6 CDCA7L LIMS1 TIMP3 ABCB1 COL5A1

Column: mmc6.xlsx-Sheet1-Unnamed_160
Genes (16): ACOX2 CRELD2 MEIS1 GK TMEM11 VEGFA CDCA7 ITM2A SHISA2 FOS PRSS57 ARMH1 SLC44A1 ANLN AREG RNF144B

Column: mmc6.xlsx-Sheet1-Unnamed_161
Genes (14): TMIGD2 KNL1 HELLS REXO5 ANXA2 SNN VCP DLG3 PAGR1 SLC35E4 DOK3 RSU1 PHACTR4 CEACAM1

Column: mmc6.xlsx-Sheet1-Unnamed_162
Genes (15): MINPP1 PREX2 VIM GZF1 DEPTOR HHIP RBBP6 CXCL16 RRM1 TRIM22 GUCY1A1 ABRACL RAP2B LCN2 RHEX

Column: mmc6.xlsx-Sheet1-Unnamed_163
Genes (17): SLC7A7 FNDC3B TRH MS4A6A RBM39 PELI1 CMTM5 RASSF8 LGALS3BP TIMM8B ARHGAP29 CENPH LIN28B CCN2 CYP1B1 ABHD17C LYPD5

Column: mmc6.xlsx-Sheet1-Unnamed_164
Genes (15): SACS FRMD4B DNM3 TOP2A CYTL1 RASSF4 ROBO4 NUP153 RABGAP1 H2AC19 EGLN2 FKBP11 EFHD2 UBASH3B ZNF385A

Column: mmc6.xlsx-Sheet1-Unnamed_165
Genes (15): PLCH1 PRR16 COL2A1 ZFP36 TRIM59 ATP13A3 AGFG1 GNA15 NEGR1 LIX1L UBXN10 SLC1A6 MYH9 ITGAV DHFR

Column: mmc6.xlsx-Sheet1-Unnamed_166
Genes (17): H2BC7 CLEC14A FYRD1 HLA-DRB5 GPR171 ARL6IP6 STAB1 BTG2 ABCC4 TOB1 GALNT11 SIRPB1 ZDBF2 NT5C3B TIPIN ANGPT1 FSCN1

Column: mmc6.xlsx-Sheet1-Unnamed_167
Genes (14): PBK TUBA1B CENPU LST1 APMAP RORA ATP13A4 GADD45A MRPS6 NCOA4 FREM1 IER5 FOSL2 ME3

Column: mmc6.xlsx-Sheet1-Unnamed_168
Genes (17): FGFR1 TCEAL4 MCM2 KLHL25 CDH4 MTMR11 PGAP4 OBSL1 PHAX IL31RA SYNGR2 AFDN KAT6A FGD2 HDAC5 BEST1 SGK1

Column: mmc6.xlsx-Sheet1-Unnamed_169
Genes (16): QPCT MZB1 RNF103 IL17RA STX6 PARP1 TM4SF1 NME8 CFAP119 ACOT7 PVRIG PPT1 TRIM13 IFNGR2 FAHD2B EPB41L3

Column: mmc6.xlsx-Sheet1-Unnamed_170
Genes (15): TIMP3 IL11 CASP3 RPA1 ABCB1 MCL1 COL1A1 RASSF1 ARHGAP22 IGLL1 DCSTAMP RFC4 HMBS CLSPN G6PC3

Column: mmc6.xlsx-Sheet1-Unnamed_171
Genes (17): MAD2L1 PRDM16 HLA-DMA VEGFA SELL MARCHF1 CHST15 RPL4 COL7A1 PPIF CCND2 PPIL1 CRIM1 RAB31 BIN2 GNG4 S100Z

Column: mmc6.xlsx-Sheet1-Unnamed_172
Genes (17): F2RL3 FAM91A1 PDE9A PLD4 PCTP CFH YPEL4 UCHL5 PHLDB2 CCDC80 EMSY DYSF TIFAB TNFSF13B PRKCD H2AC8 RICTOR

Column: mmc6.xlsx-Sheet1-Unnamed_173
Genes (14): SYDE1 SLC6A6 GIMAP4 MAMLD1 SHPRH TESPA1 CENPK HLA-DMB MAPK12 MTMR11 NAIP PEAR1 DCTPP1 MZT1

Column: mmc6.xlsx-Sheet1-Unnamed_174
Genes (16): MBOAT7 PRLR RETN CDC42BPB SPC25 MANSC1 ADRA2A MADD VAT1 H3C10 ADAM28 C21orf91 P4HB SPARC CYLD SH2D1A

Column: mmc6.xlsx-Sheet1-Unnamed_175
Genes (16): SRPRB TP53INP1 CD93 HLA-DQA1 PLPPR3 SKP2 TSC22D2 RILPL2 ABCB1 RIPOR3 ZNF439 PRR14L FOSL2 TCEAL9 BTG2 NKAPL

Column: mmc6.xlsx-Sheet1-Unnamed_176
Genes (17): MPL EBNA1BP2 EXTL2 IER2 IL10RB PRDM16 RUMY4 PTPRM EFHD2 IL6R CD164 RNASE6 RUNDC3B PITPNC1 OGA ATAD5 CD6

Column: mmc6.xlsx-Sheet1-Unnamed_177
Genes (17): PPP1R14A TYROBP RASD1 CSF1R SEMA4A ARGLU1 NRM TIGAR STYK1 NFYA PPP1R14B ARFGEF1 WFS1 TGFB1 PIM1 HHEX PERP

Column: mmc6.xlsx-Sheet1-Unnamed_178
Genes (16): PRMT5 SLC16A11 ITGB5 SKAP1 KLF4 THBS1 PAICS PANK3 PACC1 COTL1 COPZ2 NRIP1 STAB1 GABBR1 SLC25A28 PLK2

Column: mmc6.xlsx-Sheet1-Unnamed_179
Genes (15): CENPF DENND3 GADD45A IL4R SLC5A5 HLA-DQA1 HPSE CYTH1 CBX2 PLAC8 KANK1 FKBP10 DYNC1LI2 RHPN1 LYRM2

Column: mmc6.xlsx-Sheet1-Unnamed_180
Genes (16): TRAIP CD19 MBD2 MARVELD1 TTF2 MEF2D PDZD2 REC8 ABCC5 IL1B NOMO1 ADGRE3 BANP FAM241B BMERB1 KMT2E

Column: mmc6.xlsx-Sheet1-Unnamed_181
Genes (15): DAD1 SPARC NUSAP1 AKAP13 PARP1 KLF2 ALDH4A1 SELL RTN3 CES1 PHGDH LRRC32 IL13RA1 KLHL6 TMEM97

Column: mmc6.xlsx-Sheet1-Unnamed_182
Genes (17): LMNA SHROOM4 SQOR PSMB4 FTCDNL1 BACE2 F2RL1 RFC3 FAR1 PTPRJ TPST1 ZFP36 GPM6B BCL2L11 LPXN LILRB4 SULT1C4

Column: mmc6.xlsx-Sheet1-Unnamed_183
Genes (16): SNX18 CREB5 GPAT3 DOCK1 THEMIS2 MYO1C ATF3 CPVL PABIR2 MAMDC2 PRKCQ COL9A2 MTFR2 SRPX2 MTCL1 FGR

Column: mmc6.xlsx-Sheet1-Unnamed_184
Genes (16): LIG1 CYYR1 L3MBTL3 TST ACY1 TSPAN15 PLAG1 BUB1 ZNF778 LDHA ACSL3 PRKCD CD55 KBTBD8 SIAH2 FKBP1A

Column: mmc6.xlsx-Sheet1-Unnamed_185
Genes (17): CHMP1B COX6B2 TPM1 QTRT2 NUSAP1 TNFSF4 PPIF AKAP12 CASP6 FAM171B FTO IL1B EGLN3 SERPINB8 SORBS3 GPR174 BBC3

Column: mmc6.xlsx-Sheet1-Unnamed_186
Genes (17): RBP7 MRPL50 RRAGD ATP6V0A2 NR4A1 SLFN5 TJP2 CD52 KCTD12 TERT LY86 TNFSF10 CYTIP POLD2 WDR76 JAML TBC1D9

Column: mmc6.xlsx-Sheet1-Unnamed_187
Genes (17): TUBA4A RAB33A BCAT1 FANCI ABCA1 C8orf82 SLC10A5 SORD DNAH10 PIGW CITED4 RAPGEF5 ALOX5 H2BC21 ID1 LGALS3BP EHD1

Column: mmc6.xlsx-Sheet1-Unnamed_188
Genes (17): PLSCR1 EHD3 PAM MCTP1 KHDC4 ICA1 AKAP12 B3GNT9 NFIA THAP2 CDC7 HCST DENND2D HCAR3 LOX PUS3 NFAM1

Column: mmc6.xlsx-Sheet1-Unnamed_189
Genes (15): RETREG1 MIS12 CDA RASGEF1B HLA-E VAMP2 ACP5 ADCY4 SLC35F2 DHRS9 TNF CPM PLEKHA8 MREG GMNN

Column: mmc6.xlsx-Sheet1-Unnamed_190
Genes (15): PLD4 SGSM3 CEBPB ST3GAL4 VIM PRR19 MIS18A RAVER2 RGL4 PCBD1 MBP MGLL FADS1 CP TFPI

Column: mmc6.xlsx-Sheet1-Unnamed_191
Genes (14): DNAAF2 COPB2 DDX49 PRDX1 CPLX1 IL17RA RHOU ZC3H12C LOX DSG2 HBEGF MBOAT7 BBC3 MTRF1L

Column: mmc6.xlsx-Sheet1-Unnamed_192
Genes (17): CCDC171 PLPPR2 CCDC92 PPP1R18 TXNDC5 LRP1 TCEAL9 CLU RAD51AP1 SETD7 ERAP2 RARS1 ARPP21 KCNK6 CRIM1 PILRA HLA-DOA

Column: mmc6.xlsx-Sheet1-Unnamed_193
Genes (17): CITED2 CIMAP1B HLA-B BBC3 GPR171 MAFF DNAJB9 SGCB AMHR2 CHM SLFN13 HELB MYL6B IQCJ-SCHIP1 HMGCR FCER1G PRXL2A

Column: mmc6.xlsx-Sheet1-Unnamed_194
Genes (17): IL13RA1 S100A9 SELENOM NLRP1 ADGRG6 TIMELESS CEACAM4 NBPF15 ITIH1 ACOT9 IL6R SNRNP25 TOMM40 TCF4 EPS15L1 TRMT6 ANXA3

Column: mmc6.xlsx-Sheet1-Unnamed_195
Genes (17): P2RY10 TTC27 PRMT1 LILRA1 DHFR SEMA3E ST8SIA6 SLC25A37 COL5A1 CBFA2T3 ABCD3 TOP1 RAB31 PDIA6 JARID2 GABARAP EGLN3

Column: mmc6.xlsx-Sheet1-Unnamed_196
Genes (15): H2BC18 QTRT1 MEGF6 SEMA3F FUT6 TPX2 CERS4 FLI1 ARF6 JUN SLC25A19 HNMT PTPN1 FOSL2 COL5A1

Column: mmc6.xlsx-Sheet1-Unnamed_197
Genes (16): TNFAIP2 PRPS2 PDE4D POLE2 JCHAIN TLR2 TOP2A LGR5 FLT3 ARFGEF3 HAS2 PROS1 NSUN7 TRIM69 IFI30 NLRP12

Column: mmc6.xlsx-Sheet1-Unnamed_198
Genes (17): C2orf66 GPR141 CLEC11A MCM6 SCN1B HAMP SMYD3 TACC1 DENND3 EPB41L3 FAM180B CERK TRMT6 HIRIP3 TMSB10 ORC6 CHRAC1

Column: mmc6.xlsx-Sheet1-Unnamed_199
Genes (17): ITGAE BRCA1 BTBD6 MAPKAPK2 SYN1 MTERF1 BZW2 FGD5 FZD1 PURA SERPINB1 PARP10 SNCA NKIRAS1 ARHGEF9 WBP1 UPP1

Column: mmc6.xlsx-Sheet1-Unnamed_200
Genes (17): PRKAA1 FLNB TBC1D9 SCAI MRTO4 TNFAIP3 CBX7 KLF7 DPY19L2 NKAIN2 VCL DYNLT5 PRKCH LMNB1 ACSM3 CSF2RA OASL

Column: mmc6.xlsx-Sheet1-Unnamed_201
Genes (17): KCNK6 ZNF804A MPO EMILIN2 ATP2C1 EFNB2 SLC16A13 IFI27L2 LEMD3 CYBA FTL PLIN3 RAB27B NME1 PPIF SPINT1 HBA2

Column: mmc6.xlsx-Sheet1-Unnamed_202
Genes (11): SPAG17 ALKBH5 IFI35 ADAP2 SPX RMI1 RASSF6 RPS4X RNASE6 SMTN HPRT1

Column: mmc6.xlsx-Sheet1-Unnamed_203
Genes (11): CENPO DTL KCNQ1 YIF1B TIMP2 ADGRE2 CYTH1 H4C11 JUN PPP2R2B KIFC3

Column: mmc6.xlsx-Sheet1-Unnamed_204
Genes (11): HOMER3 THEMIS2 HSPA8 TK1 CLDND2 SAMD4B CCP110 IRF8 CYFIP1 DHRS3 THRB

Column: mmc6.xlsx-Sheet1-Unnamed_205
Genes (11): TAGLN2 SDHAF3 ZFYVE16 SUN2 TMEM217 FKBP9 MTMR12 RBM47 RAB27B TOP6BL IRAK2

Column: mmc6.xlsx-Sheet1-Unnamed_206
Genes (10): BRI3BP PLCXD2 HDC ASRGL1 DEPP1 PPCDC PDP2 SHTN1 CENPM SLA2

Column: mmc6.xlsx-Sheet1-Unnamed_207
Genes (11): HLA-DQA1 GRN PNMT GTF3C6 SSH1 ZBTB16 RFC3 HMGXB4 ALOX5AP FAM53C SNED1

Column: mmc6.xlsx-Sheet1-Unnamed_208
Genes (10): NCAPH2 CAPN3 OTUD1 KCNA3 TTK WFDC1 BPTF IFI27L2 PIM3 PLAUR

Column: mmc6.xlsx-Sheet1-Unnamed_209
Genes (10): FAM107B DPYSL3 SAMD14 S100A8 DKK1 CLSPN ZNF658 SPAG6 CPSF2 CSNK1D

Column: mmc6.xlsx-Sheet1-Unnamed_210
Genes (11): COTL1 FAM53C TNFRSF10D SLCO4A1 VRK1 TCF4 PRC1 SQSTM1 TYMP IL4R TMBIM1

Column: mmc6.xlsx-Sheet1-Unnamed_211
Genes (10): ZBTB10 TMEM156 GUSB AUTS2 SASS6 ANXA3 TRPM4 KLF6 PRNP CHST7

Column: mmc6.xlsx-Sheet1-Unnamed_212
Genes (10): LRRC8C ALDH7A1 CD38 NR1H2 CCR2 CDC20 NEGR1 EPS8 PRAM1 DFFB

Column: mmc6.xlsx-Sheet1-Unnamed_213
Genes (11): LRRC59 BYSL DTD1 MPDZ STT3B XIRP2 RAB11FIP1 MLLT3 TGFB2 FARSA THSD7A

Column: mmc6.xlsx-Sheet1-Unnamed_214
Genes (10): SNX7 MRPS14 NLRP3 TSPAN13 CHAF1A CAT ARIH1 BAG3 ARRDC3 MPP1

Column: mmc6.xlsx-Sheet1-Unnamed_215
Genes (11): CLUH IKZF2 SPI1 LMO2 GGTA1 BUD13 CHCHD1 SOCS7 H2BC11 ITPKA CEP15

Column: mmc6.xlsx-Sheet1-Unnamed_216
Genes (11): CCDC28B TMEM140 FBN2 CA2 PTPRJ NLN SNRPF NECAB1 PLK2 TNIK PRKACB

Column: mmc6.xlsx-Sheet1-Unnamed_217
Genes (8): FKBP9 SPDL1 NR4A2 CNRIP1 B9D1 DRC11 SMIM15 TAGLN2

Column: mmc6.xlsx-Sheet1-Unnamed_218
Genes (11): GRK4 KGD4 ADGRA3 MAF IL11 RUNX1 CBX7 RAB29 ARHGEF40 KLHL24 ALKAL2

Column: mmc6.xlsx-Sheet1-Unnamed_219
Genes (11): ZNF521 SIRPA TRIB2 PUS7 SAT1 BEST1 CDC14B NBPF14 PPIB TMEM123 NDC80

Column: mmc6.xlsx-Sheet1-Unnamed_220
Genes (11): ATF4 KLHL24 SLC16A1 DENND10 NOTCH4 SASS6 SFMBT2 ID2 IL18R1 CSF2RB TOM1L1

Column: mmc6.xlsx-Sheet1-Unnamed_221
Genes (9): ASXL3 XIRP2 ITGB2 FANCD2 POLA2 GTF2B MPST ROBO4 C1QBP

Column: mmc6.xlsx-Sheet1-Unnamed_222
Genes (10): STXBP6 MMRN1 MKI67 JAK3 MRPL15 CD82 CHD3 VASH1 NICOL1 GAA

Column: mmc6.xlsx-Sheet1-Unnamed_223
Genes (11): KBTBD8 SHLD1 DENND5A NETO2 MIPEP PPP1R14A FAM110B LIMK2 DUT MOB1B RNF150

Column: mmc6.xlsx-Sheet1-Unnamed_224
Genes (11): BRIP1 MYO16 FXYD6 RPL11 FCGR2A SERPINB2 IFNB1 YBX3 NAMPT DSN1 DBN1

Column: mmc6.xlsx-Sheet1-Unnamed_225
Genes (9): APOL1 CTNNBL1 FICD NAIP VWCE LRAT TJP2 DCUN1D3 HASPIN

Column: mmc6.xlsx-Sheet1-Unnamed_226
Genes (8): CRPPA ULK4 SEMA3C PRC1 ZYX CPNE3 MKKS PLEKHG1

Column: mmc6.xlsx-Sheet1-Unnamed_227
Genes (9): PLB1 LAPTM5 ANKRD65 FRMD8 FSD1 DLC1 CRELD1 CCNB2 LRRC8B

Column: mmc6.xlsx-Sheet1-Unnamed_228
Genes (10): HSPG2 CRYM TMEM60 BMP2K HIPK2 TPM2 SEMA4A PTP4A1 EPHX1 KLF10

Column: mmc6.xlsx-Sheet1-Unnamed_229
Genes (10): CCDC15 ANO9 HNRNPA0 MESD TMIGD2 ASB9 LST1 TST BARD1 KLF9

Column: mmc6.xlsx-Sheet1-Unnamed_230
Genes (9): SEMA6A CTNNA1 DEGS2 CD48 LRR1 HIPK1 RMI2 SERINC5 DOCK6

Column: mmc6.xlsx-Sheet1-Unnamed_231
Genes (10): DLGAP2 RNF40 CENPK S100A4 BHLHE40 LYST H2BC26 GPR18 SLC6A6 RASAL2

Column: mmc6.xlsx-Sheet1-Unnamed_232
Genes (10): LXN ARMCX4 MLEC CHTF8 H2BC8 TMEM273 PKM CKS1B PTX3 ZNF503

Column: mmc6.xlsx-Sheet1-Unnamed_233
Genes (8): PAN3 IER5L SRP9 ECHDC2 HSH2D TMC6 ADAMTS3 NT5DC2

Column: mmc6.xlsx-Sheet1-Unnamed_234
Genes (10): HLA-DRA COL14A1 RASSF6 PRIM2 SMARCA2 DEPTOR AK1 SLC8A1 NEU1 PLPBP

Column: mmc6.xlsx-Sheet1-Unnamed_235
Genes (9): TRIP10 BCL2L11 KMT2D DCUN1D5 SIRPB2 PARP10 PHLDA2 CDC14B FBLN5

Column: mmc6.xlsx-Sheet1-Unnamed_236
Genes (10): TSC22D1 COPE DNTTIP2 SPMIP8 PRKD3 GCLM GPR146 AFF3 DIXDC1 NFAM1

Column: mmc6.xlsx-Sheet1-Unnamed_237
Genes (9): OPN3 TCF19 PLOD1 RYR3 CXCR4 CCDC102B USP32 DIRAS3 PLIN5

Column: mmc6.xlsx-Sheet1-Unnamed_238
Genes (9): KLF2 THOC3 CHPF2 COL9A3 MYCT1 MAML2 RAP2B ARMH1 HDAC7

Column: mmc6.xlsx-Sheet1-Unnamed_239
Genes (9): CSTA ICAM4 ABI3 PAM SGO2 KLHDC7B AARS1 MSL2 HACD1

Column: mmc6.xlsx-Sheet1-Unnamed_240
Genes (9): CXCL2 HNMT ASAH1 CBX4 RPL9 HLX GADD45GIP1 MLEC P2RX5

Column: mmc6.xlsx-Sheet1-Unnamed_241
Genes (9): CCNA2 PNRC1 HBQ1 MED1 SEMA6D SRGAP1 CACNA2D3 ZSWIM4 NMNAT3

Column: mmc6.xlsx-Sheet1-Unnamed_242
Genes (9): FLVCR1 MRPL12 HPF1 RPP40 PKIG AK4 ANXA5 ARNT2 FMNL1

Column: mmc6.xlsx-Sheet1-Unnamed_243
Genes (9): MTSS1 ADRB2 JAZF1 TNS1 MYO15B ABCF2 MAP3K1 TM7SF2 KRAS

Column: mmc6.xlsx-Sheet1-Unnamed_244
Genes (10): LRRC8C CRKL LCP1 JMY CHRNB1 SPTBN2 MICA ACSS3 RAD1 TNFRSF4

Column: mmc6.xlsx-Sheet1-Unnamed_245
Genes (8): SELENOF GLA PLA2G6 ZNF106 TAMALIN DLGAP2 GDE1 ENPP2

Column: mmc6.xlsx-Sheet1-Unnamed_246
Genes (9): B3GNT7 RPN2 DDAH2 MARCKSL1 COA4 UCHL1 CNKSR1 RHCE SLCO4A1

Column: mmc6.xlsx-Sheet1-Unnamed_247
Genes (9): GAS7 SEL1L3 CYTL1 MPZ HEG1 CREM NFATC1 INO80C FBXO22

Column: mmc6.xlsx-Sheet1-Unnamed_248
Genes (10): FH CLASP2 DUSP4 CALCOCO2 RAB31 CREB5 NKG7 TPSAB1 TMEM92 TOMM40

Column: mmc6.xlsx-Sheet1-Unnamed_249
Genes (10): S100A6 IGFBP4 HSD17B14 MBNL1 OTUD1 TREM1 TNFRSF12A LILRA5 CXCL3 IFI27

Column: mmc6.xlsx-Sheet1-Unnamed_250
Genes (10): ARID1A CASP8AP2 ST6GALNAC1 PTGS1 MCOLN3 PDSS1 AKTIP ZNF331 NR4A1 MBD2

Column: mmc6.xlsx-Sheet1-Unnamed_251
Genes (10): FKBP8 FNBP1 DAZAP2 BBS5 EHD2 PTGIR FGL2 RBBP8 SLC39A3 ANKRD13D

Column: mmc6.xlsx-Sheet1-Unnamed_252
Genes (8): ENC1 STOM HOMER1 PATJ RNF103 PCYT2 SURF4 CYP1B1

Column: mmc6.xlsx-Sheet1-Unnamed_253
Genes (8): HLA-DMB PRX C9orf152 MRPL52 CST7 PROS1 FLT4 GPATCH2

Column: mmc6.xlsx-Sheet1-Unnamed_254
Genes (8): GFI1 FGD4 FAM124B TNFRSF1B STXBP5 MYOF ELAPOR2 CD244

Column: mmc6.xlsx-Sheet1-Unnamed_255
Genes (8): RPS19 TP53INP1 CFAP45 GPR183 ZNF804B HIBADH SECTM1 CSRP2

Column: mmc6.xlsx-Sheet1-Unnamed_256
Genes (8): LSM7 TIMP1 RHOG TUSC3 WDR49 DMKN ZEB2 FAM241B

Column: mmc6.xlsx-Sheet1-Unnamed_257
Genes (7): GALNT2 GARNL3 STAM CD99 HBB FLT1 HDHD3

Column: mmc6.xlsx-Sheet1-Unnamed_258
Genes (6): DENND5B COX6B1 PGR ITGB4 ARHGAP27 CKS2

Column: mmc6.xlsx-Sheet1-Unnamed_259
Genes (6): SERPINE2 FAM163A ENPP5 STX11 NDRG1 HCFC1

Column: mmc6.xlsx-Sheet1-Unnamed_260
Genes (6): MRPL41 SLC39A3 JPH1 ARHGAP6 CHRM3 APOL4

Column: mmc6.xlsx-Sheet1-Unnamed_261
Genes (5): MEAF6 SYT1 FABP5 FTH1 TAOK1

Column: mmc6.xlsx-Sheet1-Unnamed_262
Genes (7): DUSP16 CSPP1 TRHDE PGM5 MYO1F ST7 AKR1C1

Column: mmc6.xlsx-Sheet1-Unnamed_263
Genes (6): GATA1 SOX6 FYN UNC93B1 NDUFB9 AGAP3

Column: mmc6.xlsx-Sheet1-Unnamed_264
Genes (5): IPO13 RUVBL1 CACNB2 PTPN14 GOLGA6L9

Column: mmc6.xlsx-Sheet1-Unnamed_265
Genes (5): SLC35F2 B3GNT7 ITGA4 MYOM2 KIAA1958

Column: mmc6.xlsx-Sheet1-Unnamed_266
Genes (6): PLSCR3 GALE GALNT3 CCDC88C JAM2 DHRS11

Column: mmc6.xlsx-Sheet1-Unnamed_267
Genes (5): LRRTM2 BEX5 CCN1 ADAM8 S100Z

Column: mmc6.xlsx-Sheet1-Unnamed_268
Genes (5): H2AC4 FHOD1 STX11 IRF2BP2 MLLT11

Column: mmc6.xlsx-Sheet1-Unnamed_269
Genes (6): OAS2 BHLHE41 XBP1 SNX11 PPP1R14B BMPR1B

Column: mmc6.xlsx-Sheet1-Unnamed_271
Genes (6): HBA1 NFIB CRYM ANK3 NR4A2 DUSP10

Column: mmc6.xlsx-Sheet1-Unnamed_273
Genes (5): SNURF CRHBP ITGA5 TMEM38B TRAF1

Column: mmc6.xlsx-Sheet1-Unnamed_274
Genes (5): TMEM156 SGIP1 RACK1 RNF20 GFM1

Column: mmc6.xlsx-Sheet1-Unnamed_275
Genes (5): MRPS34 LYPLA2 CCSER2 ATP2C1 HILPDA

Column: mmc6.xlsx-Sheet1-Unnamed_276
Genes (6): CPNE3 HIF3A ABCG2 NAA80 CXCL8 DIPK2A

Column: mmc6.xlsx-Sheet1-Unnamed_277
Genes (6): SLITRK5 AKR1C3 RHBDD2 KLF5 INPP5A ZNF69

Column: mmc6.xlsx-Sheet1-Unnamed_279
Genes (5): IL15 LUZP1 TMTC1 DPCD LRP2BP

Column: mmc6.xlsx-Sheet1-Unnamed_280
Genes (5): GSTM2 SERPINB1 RASSF9 NME1 CYTL1

Column: mmc6.xlsx-Sheet1-Unnamed_281
Genes (5): RNF19B SNX3 RPL6 IDS SLIRP

Column: mmc6.xlsx-Sheet1-Unnamed_282
Genes (5): GPRASP2 PRR33 NXF3 MOB3C SLC16A10

Column: mmc6.xlsx-Sheet1-Unnamed_283
Genes (6): CRELD1 TMCC2 GPX7 CADPS2 SLC25A4 SLC2A3

Column: mmc6.xlsx-Sheet1-Unnamed_284
Genes (6): DOK5 ADAMTS6 MRPL3 ADGRG6 PIGW GLMP

Column: mmc6.xlsx-Sheet1-Unnamed_286
Genes (5): SDF4 ANXA2 FGD5 SLC35D1 TOP2B

Column: mmc6.xlsx-Sheet1-Unnamed_288
Genes (6): CDK6 RNF125 FRMD5 VNN1 MRNIP DOCK9

Column: mmc6.xlsx-Sheet1-Unnamed_289
Genes (6): USO1 NOVA1 RPS6 TUBA4A TAL1 PAQR8

Column: mmc6.xlsx-Sheet1-Unnamed_290
Genes (5): ZNF875 IL18BP TMSB10 BMP2K GALNT5

Column: mmc6.xlsx-Sheet1-Unnamed_292
Genes (5): HES4 STX3 SLC11A1 LAMTOR2 HSD17B14

Column: mmc6.xlsx-Sheet1-Unnamed_294
Genes (5): RRAS2 LAT2 MYO15B PLEKHG1 PPIC

Column: mmc6.xlsx-Sheet1-Unnamed_295
Genes (5): ITGB2 MEX3C LIN7A PTK2 SLC2A1

Column: mmc6.xlsx-Sheet1-Unnamed_296
Genes (5): CYBRD1 OAS1 RPLP0 PCBP1 SLC44A5

Column: mmc6.xlsx-Sheet1-Unnamed_298
Genes (5): ACOT11 MAL2 ARID2 CDCA7 SLC5A10

Column: mmc6.xlsx-Sheet1-Unnamed_299
Genes (5): NOL11 PIK3C2B GOLM1 KCNQ2 CCDC86

Column: mmc6.xlsx-Sheet1-Unnamed_301
Genes (5): SLC25A20 OTULINL CDO1 VPS33B PPP6R3

Column: mmc6.xlsx-Sheet1-Unnamed_302
Genes (5): MEF2D QDPR DNAJC9 PIK3R2 GPRIN3

Column: mmc6.xlsx-Sheet1-Unnamed_303
Genes (5): UGP2 SPATA1 POLR2B MBD3 NOD2

Column: mmc6.xlsx-Sheet1-Unnamed_306
Genes (5): SAMD4A LAMA3 ATF2 BCL2 CPNE2

Column: mmc6.xlsx-Sheet1-Unnamed_307
Genes (5): EIF5A ARMC6 CLEC14A AIFM2 MOGS

Column: mmc6.xlsx-Sheet1-Unnamed_309
Genes (5): SNAP25 MBOAT2 EFCC1 TCIM ARHGEF2

Column: mmc6.xlsx-Sheet1-Unnamed_310
Genes (5): B3GNT2 AP4B1 SMIM14 COL16A1 MDGA1

Column: mmc6.xlsx-Sheet1-Unnamed_311
Genes (5): DNASE1L3 HAPLN3 ACTN1 YWHAH RCBTB2

Column: mmc6.xlsx-Sheet1-Unnamed_313
Genes (5): HMGA1 SNX25 HIF3A STK17B KMT2B

Column: mmc6.xlsx-Sheet1-Unnamed_315
Genes (5): TGIF1 ANKDD1B CREB3L2 TNFRSF10C CYSLTR1

Column: mmc6.xlsx-Sheet1-Unnamed_316
Genes (5): SMAD7 USP42 PLCB4 BST2 TSEN54

Column: mmc6.xlsx-Sheet1-Unnamed_317
Genes (5): SLC7A11 SMARCD3 TSPAN3 KLHL13 NUPR2

Column: mmc6.xlsx-Sheet1-Unnamed_318
Genes (5): BID CCN3 DCAF7 MAP4K2 STEAP2

Column: mmc6.xlsx-Sheet1-Unnamed_320
Genes (5): TCEAL6 HACD1 PER3 STARD9 RBM44

Column: mmc6.xlsx-Sheet1-Unnamed_321
Genes (5): ILRUN SERPINI1 NBPF20 SIRPA EEF1B2

Column: mmc6.xlsx-Sheet1-Unnamed_323
Genes (5): SLC41A1 SEC31B UBR4 ZNF322 JPH4

Column: mmc6.xlsx-Sheet1-Unnamed_324
Genes (5): DNAJB5 PLSCR4 LCAT ISOC2 TRIM22

Column: mmc6.xlsx-Sheet1-Unnamed_325
Genes (5): ATP5MJ ETNK2 UBR5 RARRES1 TOMM34

Column: mmc6.xlsx-Sheet1-Unnamed_326
Genes (5): IL17RC MYO1C PRRC2C CLCN1 PPM1L

Column: mmc6.xlsx-Sheet1-Unnamed_327
Genes (5): SNRPA OSBPL6 MAGEE1 PDE4B ZNF34

Column: mmc6.xlsx-Sheet1-Unnamed_328
Genes (5): ZNF622 RAB31 POLR2C LILRB3 TIMP1

Column: mmc6.xlsx-Sheet1-Unnamed_329
Genes (5): SLC12A6 TOGARAM2 GNG11 ORC1 ME1

Column: mmc6.xlsx-Sheet1-Unnamed_330
Genes (5): LAPTM4B ADCY4 CD83 SMIM1 LY6G6C

Column: mmc6.xlsx-Sheet1-Unnamed_332
Genes (5): DIXDC1 ZNF503 WIPF3 TTLL12 FYTTD1

Column: mmc6.xlsx-Sheet1-Unnamed_333
Genes (5): ADAM28 RPL18A ARFGAP1 ENOX1 CCRL2

Column: mmc6.xlsx-Sheet1-Unnamed_334
Genes (5): SLC38A5 DOC2A TCEA3 SEMA4B FLNA

Column: mmc6.xlsx-Sheet1-Unnamed_335
Genes (5): MTERF1 TBC1D8 IL13RA1 PBXIP1 DGKE

Column: mmc6.xlsx-Sheet1-Unnamed_339
Genes (5): PXDC1 SYBU ZNF26 GTF3C3 MED13L

Column: mmc6.xlsx-Sheet1-Unnamed_341
Genes (5): PCCB ACSS3 FXYD2 HOOK1 ZNF417

Column: mmc6.xlsx-Sheet1-Unnamed_342
Genes (5): NDRG2 ADAM32 ARID4B PGGT1B SEC61B

Column: mmc6.xlsx-Sheet1-Unnamed_343
Genes (5): MRPS12 RBPMS2 LDOC1 GNG11 CD86

Column: mmc6.xlsx-Sheet1-Unnamed_346
Genes (5): HEATR5A TRPC1 CYB5D2 CENPW ECEL1

Column: mmc6.xlsx-Sheet1-Unnamed_348
Genes (5): SPATS2L IL1R1 DCTPP1 RPSA SCT

Column: mmc6.xlsx-Sheet1-Unnamed_349
Genes (5): SOCS2 RBP7 JARID2 SERINC5 MOB1A

Column: mmc6.xlsx-Sheet1-Unnamed_350
Genes (5): RAB11FIP5 ARID3B SELENON FBXW9 DDX43

Column: mmc6.xlsx-Sheet1-Unnamed_352
Genes (5): VIM RCOR1 DBNDD1 DAD1 IPO11

Column: mmc6.xlsx-Sheet1-Unnamed_356
Genes (5): RPS11 SH3TC1 DHRS7B SLX1A PSTPIP2

Column: mmc6.xlsx-Sheet1-Unnamed_361
Genes (5): TAPT1 CMTM8 HTATSF1 EIF4EBP1 NAALAD2

Column: mmc6.xlsx-Sheet1-Unnamed_362
Genes (5): TJP3 PARP8 GAL3ST4 ZCCHC12 SPI1

Column: mmc6.xlsx-Sheet1-Unnamed_363
Genes (5): ZBTB9 RPS2 TRIM11 SLC16A2 ARHGAP20

Column: mmc6.xlsx-Sheet1-Unnamed_365
Genes (5): XYLT1 CNN3 NAV1 MYCBP2 C16orf95

Column: mmc6.xlsx-Sheet1-Unnamed_366
Genes (5): DNAJB5 CYYR1 MSMO1 NNMT COPS9

Column: mmc6.xlsx-Sheet1-Unnamed_367
Genes (5): COX4I1 FUT6 PABPC1L2A TRIM46 LYAR

Column: mmc6.xlsx-Sheet1-Unnamed_368
Genes (5): TMED8 APOBEC3C LPAR6 KCTD11 CPE

Column: mmc6.xlsx-Sheet1-Unnamed_372
Genes (5): FOLH1 TARBP2 LXN BTC UHRF2

Column: mmc6.xlsx-Sheet1-Unnamed_375
Genes (5): MACO1 ELK3 GALNTL6 CD300LF RNF24

Column: mmc6.xlsx-Sheet1-Unnamed_376
Genes (5): AGK DUS2 GPR12 RTN1 RFWD3

Column: mmc6.xlsx-Sheet1-Unnamed_377
Genes (5): MPP3 TPSAB1 VWA1 NCLN MED16

Column: mmc6.xlsx-Sheet1-Unnamed_378
Genes (5): CYP2J2 CTF1 BACH2 ATP6V0B RASSF8

Column: mmc6.xlsx-Sheet1-Unnamed_379
Genes (5): ACVRL1 SHROOM4 NDUFAB1 TLR5 CENPL

Column: mmc6.xlsx-Sheet1-Unnamed_380
Genes (5): GARIN2 EVA1C GPI FMOD ZDHHC23

Column: mmc6.xlsx-Sheet1-Unnamed_381
Genes (5): PRSS23 RBM33 NFE2L1 SDR42E2 VSIR

Column: mmc6.xlsx-Sheet1-Unnamed_382
Genes (5): SNUPN TLR3 CTSC RHOB CAV2

Column: mmc6.xlsx-Sheet1-Unnamed_383
Genes (5): FAM107B CRADD PRSS16 SLC35A2 GPRC5C

Column: mmc6.xlsx-Sheet1-Unnamed_385
Genes (5): PPT2 CRABP2 VWA2 GNA12 MYO15A

Column: mmc6.xlsx-Sheet1-Unnamed_389
Genes (5): MACROH2A2 CCDC82 LTBP4 PUS7 IGFBP5

Column: mmc6.xlsx-Sheet1-Unnamed_390
Genes (5): TPBG TIMM8B FAR2 AFAP1L1 UXT
